Paper: PMC12300894
Source: Rummagene, which extracts columns of genes from supplementary tables. Genes are given as human symbols even where the study used another organism, and not in the table's order.

Column: jpm-15-00273.nxml-Table_2-Gene; jpm-15-00273.nxml-Table_3-Gene
Genes (11): NF1 AR PMP22 GLA F8 FBN1 DMPK VHL OTC ATXN3 DMD

Column: jpm-15-00273.nxml-Table_3-Disease
Genes (7): DMD OTC NF1 PMP22 DMPK F8 VHL
